Paper: PMC9232580 (part 1 of 4)
Source: Rummagene, which extracts columns of genes from supplementary tables. Genes are given as human symbols even where the study used another organism, and not in the table's order.

Column: 41467_2022_31388_MOESM7_ESM.xlsx-10X_Adipose-S-gene
Caption: tissue ranges from 1527 cells (subfornical organ) to 32,888 cells (liver), representing 0.69% and 1**4**  Supplementary Data 4
Genes (265): LAT2, RCAN1, IL2RB, CORO1A, AIF1, CNN1, CDH5, NOTCH3, FABP4, MYL6, MAFF, NR2F2, MDK, GPR183, CCDC80, MAP3K20, IFI6, CAVIN2, CHP2, TSPAN13, ALOX5AP, ACP5, MMP2, CCN3, TYROBP, TUBA1B, CD14, ITGBL1, ACTA2, GGT5, SLC38A2, LYN, CLEC14A, SORBS2, LAPTM5, IL33, RAC2, IGFBP7, ISG15, TBXAS1, C1QC, EDNRB, SPRY1, HOMER1, CXCL8, OGN, TRAT1, GSN, CD53, LGMN, PRF1, CD2, ANGPTL1, PRSS23, RAMP2, ADAMTS4, FLNA, MFAP2, MYH11, CKS2, SGK1, COL18A1, THY1, COL5A2, ICAM1, CALD1, ACTG2, CAV2, LUM, APOA1, TGFB2, NFATC2, CD52, PLEK, CCL11, CD37, CCL19, MMRN1, SPARCL1, IL6, PPP1R14A, MT2A, TAGLN, C1QB, CALCRL, CD83, FBLN5, FXYD1, SRPX, HCST, RASL11A, WFDC1, LRRC70, DEPP1, ECM1, INSIG1, VCAN, ID4, CKB, MYOC, CSF2RB, NR2F1, LYVE1, TNFSF10, TPM1, MARCKS, RGCC, MYLK, SERPINF1, PTN, COL1A1, CCL21, GNLY, HLA-DRA, CD300C, CTSS, RRAD, LCP1, TNFAIP6, CSRP1, PTGER2, TCN2, FCER1G, ITIH4, FHL5, FABP5, HSD3B7, S100A6, B2M, ITGAL, COL6A3, OLFML2A, TAGAP, COX4I2, PLVAP, ACKR1, SOX18, ADGRE5, PCOLCE, GJA4, RGS16, CCL26, PARD6G, BGN, RGS5, PTPRCAP, CSF1R, GYPC, ADGRD1, COL14A1, FCN1, RCAN2, LOX, IFIT1, C5AR1, S1PR1, HMGB2, KLRK1, GALNT1, TINAGL1, MGP, CD209, FSTL1, GMFG, EMP1, CD3E, MYL9, RUNX3, DCN, AEBP1, APOLD1, GPM6A, S100A4, TNFAIP3, ARHGDIB, SRGN, FBLN1, ADIRF, CD3D, DNAJB1, SPON2, OSMR, RGS1, HPGD, PTPRB, PLPP1, NFIX, PROX1, C1QA, NTRK2, COL3A1, TFPI, RGS2, TGFB3, MDFIC, IGFBP6, GZMB, NR4A3, DSTN, HMOX1, MRC1, GPER1, STC1, REEP1, TM4SF1, UCP2, CD93, CCL5, ADGRL4, STK17B, PCOLCE2, SPARC, SPI1, SYNPO2, CST7, MFAP4, GPX1, CYCS, ITM2A, NUPR1, CTSL, CD9, CD74, FAM167B, RHOJ, CST3, TBX1, PTPRC, IPO11, VWF, PECAM1, EGFL7, CTSW, GPR171, RERGL, PEPD, COL1A2, CXCR4, CD163, LMOD1, CCL14, NKG7, FCN2, CRTAM, SEMA3D, MAP3K1, CYTIP, RARRES2, BCL2A1, CILP, CCL3L1, CD68, FOLR1, SFRP2, BST2, PHACTR1, C4BPA, RAB11A, TPM2, LYZ, DPT, RASD1, PRELP, CD3G, MFAP5

Column: 41467_2022_31388_MOESM7_ESM.xlsx-10X_Adipose-V-gene
Caption: tissue ranges from 1527 cells (subfornical organ) to 32,888 cells (liver), representing 0.69% and 1**4**  Supplementary Data 4
Genes (326): HSP90AA1, SPARCL1, MT2A, COL18A1, RAC2, LYVE1, NRP2, AIF1, HBB, ARNT, FABP5, YBX3, CD2, AHSP, IL6, HSPA8, CD93, AVPR1A, EMCN, SPI1, SOX18, WNK1, ARL4A, AEBP1, GRB2, RAMP2, NOTCH3, ADGRL4, AGT, DEPP1, FOLR1, CXCL8, EDNRB, MYLK, RARRES2, C1QC, TRAT1, IL2RB, CSF2RB, COL6A3, MYH11, TM4SF1, HBM, CAVIN2, CAPZA1, CLEC3B, BACH1, ITM2A, CORO1A, FCER1G, LAPTM5, PTPRCAP, PTPRC, PRSS23, CD9, RSL1D1, ITM2C, SQSTM1, TPM1, ECM2, GPER1, IFI30, EBI3, ALAS2, S100A4, RCAN2, CDH5, RUNX3, ID4, SELENBP1, BCR, LUM, CASS4, PLEK, APOE, GPX1, SLC44A1, KLRK1, CCDC80, ETS2, SMAD1, HDC, EMP1, SPRY1, CRTAM, MFAP5, CRYAB, RASL11A, CFD, FXYD1, NABP1, CCL3L1, LCP1, CD3D, GGT5, TXNRD1, F3, CNN1, CSF1R, STC1, FAM167B, GPM6A, PKM, CCL2, CST7, ECRG4, SMARCA2, CETN3, NHERF2, GCSAML, FBLN1, C17orf58, NFIB, PPP1R14A, GPR183, PCMT1, SERPINF1, CD3G, OGN, NEXN, FFAR2, IL7R, HCST, ADAMTS9, STAT1, S1PR1, NID1, GALNT1, CSRP1, CD86, PNN, ADIRF, LAP3, BTG1, CD14, C3, HSD3B7, DPT, CCL5, CCL21, CTSW, ADAMTS4, TUBA4A, CLDN11, ADGRE5, PCOLCE, ISYNA1, RAB27B, FCER1A, WFDC1, TYROBP, MARCKS, TGFB3, RHOJ, CHRDL1, KHDRBS1, TAGLN, FTL, CAV1, BCL2A1, MMP2, DNAJB1, VWF, EIF3I, CXCL2, CD74, RASD1, TMEM225B, CLEC2B, SAMSN1, MAP3K1, PTPRB, EDN1, SCN3A, CLEC14A, MMRN1, RRAD, TCF4, THY1, HNRNPR, PECAM1, TCEA2, IL17B, CFLAR, FSCN1, CXCR4, ACKR1, CD83, MLPH, COL1A1, COL14A1, CST3, CD53, C1S, GLS, FMO1, HPGD, SEMA6A, DCN, RNF10, ACP5, LOX, NUPR1, MYL9, ATP5IF1, SGK1, ABCA9, TPM2, HLA-DRA, SMIM3, CKB, SLC38A2, FABP4, GSN, CALD1, SLAMF7, FHL5, FLNA, CD52, ZFAND2A, SFRP2, CD69, RGS16, RGS1, KLF7, APOD, CSF1, HSPH1, MYO5A, CD3E, SERPING1, XCL1, IL13, STK17B, SRGN, RGS5, COL3A1, PDGFRB, RCAN1, ITIH4, CCN3, MDK, PRP4K, C1R, LTC4S, EGFL7, REL, PARD6G, MS4A2, HES1, NTRK2, TIPARP, SEMA3D, TINAGL1, TFPI, TNF, BAG3, PTGS2, GMFG, MDFIC, GNLY, DSTN, NFAT5, PHACTR1, SUCNR1, ACSL4, TBX1, RND1, SNCG, PRF1, TMEM52, RHOH, SCG3, MGP, CD300C, C1QB, ACTA2, DAAM1, CREM, MTUS1, NKG7, CYTIP, IPO11, MRPS6, DES, CCPG1, ALOX5AP, TSPAN13, ADGRD1, SORBS2, GZMB, KDR, GPC3, IGFBP5, IGFBP6, APOA1, MFAP4, SYNPO2, SOD3, MT-ND4L, CTSS, FBLN5, SPARC, ANKRD12, C5AR1, RERGL, MYG1, NR2F1, EFEMP1, GJA4, KIT, BCAS2, ARHGDIB, TNFAIP8, LAT, CCL19, PROX1, GPIHBP1, COL1A2, ABCA6, REEP1, PLVAP, C1QA, COX4I2, INTS6, CCN2

Column: 41467_2022_31388_MOESM7_ESM.xlsx-10X_Brain-gene
Caption: tissue ranges from 1527 cells (subfornical organ) to 32,888 cells (liver), representing 0.69% and 1**4**  Supplementary Data 4
Genes (418): GRIN1, IGFBP2, ERC2, CALB1, CPSF6, BTG2, SGIP1, PTN, CD3G, P2RY14, RGS2, PLLP, CSF1R, SPTAN1, TOX3, SLC1A2, DZANK1, CD3D, CMTM5, NNAT, SOX2, RIMS1, CALY, FGD2, TIMP1, MDK, MAT2A, RNH1, RPS26, BAG3, SLC1A6, APOE, RTN1, CELF5, RPS3A, FLT1, RPS5, HSPD1, CYP1B1, CHST1, S100A4, CD14, SLC12A2, TAGLN, RPL11, STXBP5L, ZMYND11, ISYNA1, HBM, CTSW, AEBP1, CRYAB, KLF7, CCL11, CCL5, BCL11A, BICD1, ADGRL4, PRDX2, MEIS2, S100A6, ATP5IF1, OGN, UTRN, CPEB1, TNRC6C, FEZ1, NRCAM, SFRP1, MFAP5, DSTN, MLLT11, UGT8, OLIG1, NFASC, SORL1, ZFP36L1, NRK, GPM6A, CD69, AGT, ERMN, GPR37, CTSD, NTNG1, TENT5C, RSPO3, HBB, PLP1, CSRP1, ID3, ARGLU1, PLCB4, DNAJA1, APOA1, RPL10, CADPS2, SLC1A3, PIP5K1C, SLC7A5, ENO1, VCAN, GJA1, CNTN3, EMP3, CD3E, CYTIP, ZIC4, SOX18, NOTCH3, OPALIN, GJB6, SPARCL1, CST3, RNF128, GNLY, KCNMA1, CLU, ECRG4, CDC42BPA, RPS3, LUM, ZIC1, FOS, GPR37L1, SH3BGRL3, NREP, ARID1A, MSI2, PPP3CA, ETV1, LCN2, TRAT1, SEPTIN11, PYGL, NSG2, PLXNB3, SPTBN2, BGN, YWHAQ, NKG7, CHD5, LEF1, SPHKAP, SPP1, TUBB2B, P2RY12, CBLN1, NDFIP1, RGS8, NPC2, LSAMP, MFSD2A, FOLR1, PRKCG, TXNIP, PEAR1, CELF4, SLC16A9, PSD2, MAP7, HSPH1, H3-3A, JAM2, POSTN, GRIN2B, MAG, CRMP1, ENPP2, S1PR1, ALPL, KCNC3, TAGLN3, TRIM9, LTC4S, CD9, ATP2A2, FBXW7, APOLD1, STRIP2, PHLDB1, CALD1, GABRD, CCDC50, KLRK1, CAMK2A, RIMBP2, DCLK1, RND3, PFN2, MCF2L, S100A1, CD93, TCF4, GRIA4, HSPB1, RBFOX3, SEMA4D, PDLIM5, GAPVD1, DLX1, PLXDC1, SIRT2, DGKZ, MT-ND1, RASA1, RPL8, TSC22D4, CXCL12, CCN3, BCAS1, TPT1, FMO1, JMJD1C, VWF, SYNPR, SLAIN1, PPP1R14A, PDGFRB, PDE5A, CAMK2B, HAPLN2, APCDD1, CIT, MYT1L, COL1A1, CPEB4, RAC2, ITM2A, ATP1B1, CLEC3B, SLC26A2, MBP, ARHGDIB, S100A10, TFRC, TF, CNTN1, RGS10, FTL, MPHOSPH8, RAPGEFL1, CD81, RPS27A, SPTBN1, SLC4A4, KIAA0408, FBXO32, TSPAN7, DCX, C1S, SERPINF1, GPIHBP1, CNP, TYROBP, ANLN, PTPRZ1, CD320, CLIC4, ITGA2B, OCLN, AQP4, ICMT, MTSS1, ATP2B3, SPAG9, CCN2, IGFBP6, TUBB, GRIA3, BCAR1, C1QB, CA8, GPC1, NSD3, DBNDD2, PPP1R14B, FAM107A, CACNA1A, ALAS2, ISLR, CALCR, ETS1, TSPAN13, RORA, C5AR1, BEX3, CD2, CXCR4, MAP1B, C1QC, AFF1, SYNE2, RAMP2, ABLIM1, ESAM, DLX5, DTNA, GFAP, VXN, ARHGDIA, SCN3B, FXYD1, NTRK2, COL1A2, ID1, ARHGEF2, CD47, PAM, AHSP, GRID2, P3H1, MARCKS, RPS16, ATP1A2, GRIA2, COL3A1, SLC25A6, IRF8, DCLK2, GPRC5B, ELOVL7, GPR63, CEBPB, RAB26, SLC47A1, PON2, MT-ATP6, ABCG2, RPS11, JCAD, GRM4, ENC1, RPL30, ATL2, IGFBPL1, SGSM1, CX3CR1, LHX1, TSPAN5, CCNI, EIF1, DUSP1, IGFBP7, IFNG, RTN4, CLDN11, SYT7, SNCG, FGFR2, ZIC5, STK17B, NBEA, CACNA2D2, RPS7, TIMP3, NFIB, C3, OCIAD1, TMSB10, SPARC, UNC13C, RGS5, GSN, VMP1, NCAM1, HSP90AA1, CD52, ACOX1, NDRG4, DCN, HYCC2, PLEKHA1, GNB1, SELENOP, SUMO2, C1QA, APOD, LIMCH1, SEPTIN4, CTXN3, HMGN2, CST7, SNAP25, STMN4, BCLAF1, IFI6, SLC38A5, KIF5B, NSG1, APLP1, INPP5A, MGP, PMP22, SLCO1A2, HMOX1, GPR183, GZMB, LRATD2, SLC26A7, PAK3, TIAM1, TNFAIP3, TTLL7, STMN2, VIM, BZW1, FCER1G, PCOLCE, DOCK9, DPYSL3, TUBA1B, HOMER1, ITPR1, STMN1, ALOX5AP, DGKH, GARNL3

Column: 41467_2022_31388_MOESM7_ESM.xlsx-10X_FrontalLobe-gene
Caption: tissue ranges from 1527 cells (subfornical organ) to 32,888 cells (liver), representing 0.69% and 1**4**  Supplementary Data 4
Genes (296): DOCK4, RNF144B, ZNF385D, RPE65, LHFPL6, GFAP, RAB36, FGF14, LRRTM3, CACNA1E, CTNNA3, MT-CO3, ARAP2, SNX22, CARMIL1, KHDRBS3, OPALIN, GPM6A, AGAP1, TMEM144, CCDC50, RPL23, GAP43, GULP1, HCN1, CDH9, SIK3, SOX6, CHSY3, PHLPP1, MT-ND5, TMEFF2, DDX17, PDE3B, PRKG1, MT-ND4, SLCO1A2, NEO1, SETBP1, PPP3CA, DOK6, MT-CO2, THSD4, EDIL3, PREX2, NTM, ZNF536, MEF2A, MLLT3, CNTNAP4, PDE1A, UNC80, GAB1, CAMK2N1, LRFN5, LHFPL3, CACNA1D, CTTNBP2, PRR16, DDX6, PTCHD4, RBMS3, HMCN1, SELENOW, TTLL7, CACNA2D3, DLG2, EPB41L2, KCTD16, VCAN, ITPR2, NFIA, TMEM132C, PLCB1, KIF1B, EPHA4, PCSK2, MLLT11, CNTNAP2, ARHGEF28, MAGI1, FRMPD4, TXNIP, SEPTIN7, LGR4, TCF12, ADAMTSL3, SAMD12, ABLIM1, GALNT13, NDRG4, KHDRBS2, PITPNC1, SLC24A2, PTPRZ1, UGT8, ITGA9, SEMA5A, SNAP25, TRIM9, SNTG1, RPS15, RPS3A, ENPP2, ATP1A2, RTN4, CPE, DOCK7, PDE7B, RPL34, SERINC5, F5, RORB, ATP8A1, HNRNPLL, APP, ATP1B1, BNC2, SLC47A1, ITGAV, PALM2AKAP2, CDK19, PLEKHA1, GRIA4, DDX5, ZMAT4, SLC38A2, S100A1, SLC14A1, REV3L, RPL32, FMNL2, ZNRF3, SLC44A1, RASSF8, MSRA, TMEM132D, CREB5, ATRNL1, GRM3, ASTN2, MT-ND1, KLF12, GRID2, DOCK10, ITGBL1, NTRK2, MAML2, RPS12, KCNMA1, LDB2, MCTP1, DYNC1I1, PEX5L, NFAT5, PCDH9, SLC35F1, GLIS3, QKI, CDH18, MT-CO1, CALM1, ST18, ZFYVE16, SLC7A11, SLC16A9, GRAMD1C, MT-CYB, SGCD, MAN1A1, EPHA5, FRMD4B, HECW2, SORBS2, MT-ATP6, SLC8A1, ADGRL2, EDA, CSMD3, YWHAH, MT3, ST6GALNAC5, DNM3, RYR2, PCSK1N, CDH20, CALCR, ERBIN, DLC1, EXOC4, CADM1, PTPRM, EYA1, THSD7B, AHCYL2, GABRB1, SPTLC3, NXPH1, RPS20, SLC1A2, ELMO1, ARHGAP15, CCSER1, SLC1A3, SCARA5, PCDH15, SH3GL3, TMEM26, NELL1, GRIN2B, COX6C, TPT1, MMP16, CLDN11, ZEB2, SYT1, USP24, PRKCB, KIAA1217, PTPRD, ANO4, MEF2C, C1QTNF7, NYAP2, PAM, SHISA9, KIF13A, ENPP1, BRINP3, JAM2, SATB2, ARHGEF26, KCNC2, SLC4A4, NELL2, MAN2A1, TSPAN7, DOCK1, NEBL, DGKB, ADGRB3, MBP, DPP10, GRIP1, SLC9A4, PLPPR1, ZBTB20, TNR, CTXN1, CPNE4, ARHGAP24, SOX5, GRID1, CTNND2, EIF4A2, ROBO2, ETNPPL, ADAM12, FRYL, NCALD, OPHN1, XYLT1, GJA1, MT-ND2, GRM5, CALM3, TMSB4X, CST3, NDST3, GRIK1, SESN1, PLCB4, RPL26, MED13L, ATP13A4, CLIC4, RIMBP2, DIAPH2, MED12L, TRPS1, ARPP21, TMSB10, TCF4, NRXN3, PLD1, AGMO, PBX1, NOVA1, ERBB4, NHSL1, ITGA2B, KXD1, EFNA5, SPON1, THRB, CNTN1

Column: 41467_2022_31388_MOESM7_ESM.xlsx-10X_Hypothalamus-gene
Caption: tissue ranges from 1527 cells (subfornical organ) to 32,888 cells (liver), representing 0.69% and 1**4**  Supplementary Data 4
Genes (343): GLI3, TLN2, ALDH1A1, PCSK2, RAMP3, ATP13A4, WWTR1, CALN1, USP22, CPED1, SNX22, TTYH2, CACNA1B, SYT1, PTPRZ1, KCTD16, MT-CO3, AGPAT4, CALM3, PDE1C, RNPS1, SLC18A2, MBP, CPNE4, PBX1, ZNF423, SNAP25, CACNG3, KSR2, INSC, FYN, MYO1E, RBFOX3, POLR3B, GABRB1, RAPGEF5, GRIA2, CLCN5, KCNIP4, GLIS3, THRB, FGD2, BNC2, GABBR2, PLCL2, MEF2C, TGFBR3, SLC6A11, FAM135B, HTR2C, GFAP, VWA5B2, SRRM3, GNA14, DPP10, SLC4A7, KHDRBS3, ATP6V0C, TSC22D3, ADAMTS20, ANK1, NAV3, ITGA9, DOCK8, SLC4A4, PLEKHA7, PIK3AP1, EFNA5, ABR, CERS6, CTNND2, PDE7A, EDA, PRKAG2, SYNJ2, UACA, PPFIBP1, NRXN3, ADAMTS14, SPON1, FSTL5, PRR5L, GRIN1, CALCR, GRM8, MT-ND4, SLC6A20, CTSD, SEC14L5, FGF1, CAMK1D, CD38, COLEC12, HECW1, MERTK, RORB, MT-CO1, CNTNAP2, FHOD3, ANTXR1, NTRK3, CLSTN3, CALD1, FGF12, PDE1A, ASTN2, SCG2, ADAMTS9, ARHGEF4, KCNIP3, CEMIP, EYA1, INPP5D, CHST11, IL10RB, PDK3, RGMA, PDE3B, GMDS, MT-ND1, PPP2R1A, SLC24A2, ADAMTSL3, DDC, LRCH1, NXN, DLC1, PITPNC1, MACROH2A1, ARRB1, PLD3, DOCK2, MYO10, TF, SLC7A11, THSD4, SLC16A12, ARHGAP15, NALF1, UCHL1, CLTC, ETNPPL, MT-CO2, ARHGAP24, DAPK1, MEF2A, BICC1, EYA2, RUNX1, ST18, SLC6A3, TSPAN7, SOX6, ABLIM1, SNTG1, ABTB3, MT-ND5, KIAA1217, EBF1, GABRB3, ATP8A2, YPEL2, PPP1R16B, PGRMC1, ZMAT4, CAMK2G, NDFIP1, ELOVL7, GRAMD1B, SEMA5A, ARHGEF26, SORBS1, DAAM2, MOB3B, MMP16, DAB1, ZDHHC14, MT-ATP6, TMEM163, FRMPD4, SERINC1, HS3ST5, BRINP2, NHSL1, MT-ND2, CELF4, FNDC3B, FMNL2, PLPPR1, FLI1, CLSTN1, MAML2, CHSY3, MYO16, TMEM132C, MT-CYB, PCDH15, PLXDC2, ECE1, ST6GALNAC5, ZNF385D, CACHD1, NEBL, REEP1, KCNA6, IGSF21, CARMIL1, NXPH1, DLG2, SGCD, XYLT1, PTCHD4, TUBB2B, CPE, SH3GL3, IRAG1, DLGAP1, SLC10A4, DGKB, NYAP2, ARHGAP23, GSN, SNCA, FGF14, VSNL1, GRIA4, GALNTL6, DCLK1, SHISA9, TH, PRKG1, MAP1B, EML1, UST, KCNK2, CORO2B, CLMN, BMPR1B, SLC5A11, GAPDH, CMIP, LHFPL3, SLC26A11, ATP1A2, RUNDC3B, GABBR1, NSG2, ATP2B2, P2RY12, CHST9, ARPP21, TIAM1, ARHGAP44, VCAN, PRNP, RGS6, NRCAM, FRMD4A, PID1, TMEM63A, AK5, MYO1D, ATP1B1, UTRN, SRCIN1, ZNF536, LRIG1, SLC1A2, CACNB2, LRRC3B, DIRAS3, BCAR3, KCNJ6, ITGA6, PTPRM, KCNMA1, COL8A1, LHFPL6, BAALC, EVA1C, ADAM12, BRINP3, RCSD1, GLI2, PRKCB, HAPLN2, PDE7B, SLC8A1, SV2C, MTMR14, UNC13C, GRID1, MAPK4, KIF26B, OPCML, SPARCL1, PTPRC, MTUS2, ITPKB, GULP1, TNS3, RBPMS, C3, SHROOM4, CCDC50, NKAIN3, RNF128, ADCY8, EPHA3, PLEKHH1, TNR, RBFOX1, TNC, USP31, CCDC60, PCCA, DISC1, SYN2, PHACTR1, MPPED2, NELL1, SLC22A17, INPP4B, THSD7B, NCALD, ATCAY, PTPRJ, SOX5, RBMS3, EPHB1, RFX2, NTM, NDRG4, GAS7, CNTNAP5, ZNF710, PTPRN2, BIN2, PICK1, MARCHF3, CAMK2B, ADGRL2, SVIL

Column: 41467_2022_31388_MOESM7_ESM.xlsx-10X_Intestine-gene
Caption: tissue ranges from 1527 cells (subfornical organ) to 32,888 cells (liver), representing 0.69% and 1**4**  Supplementary Data 4
Genes (266): H2AC6, CLU, CD2, C1QC, UBE2S, RDX, STMN1, SWAP70, GZMB, S1PR3, NANS, SELENOP, CLEC14A, SPARC, MGST1, CTSZ, LGALS2, MYH11, ACSS3, CST3, CD84, ATP6V0C, CFD, ST3GAL1, MS4A1, CD19, CXCL12, SFRP5, CTSB, TSC22D1, VIM, RAN, ASAH1, LSM8, MZB1, CD74, PSAP, NKG7, LGALS1, MYBL1, C4A, CD79A, MTPN, IGFBP7, GMFG, ARHGAP29, EGFL7, TCF4, PDIA6, RGS13, PCLAF, CAVIN2, EPCAM, VCAM1, HMGB2, GNS, SYK, UBE2C, IGFBPL1, APOA1, CALM3, TESC, ANXA4, KLF5, IFI30, LMNA, CTSW, ITM2B, TIMP3, MAF, CD52, CHP2, HES1, S100A6, CYTIP, CXCL14, RARRES1, PLVAP, KRT20, CSTB, NUCKS1, SNRPF, PHF6, ITM2A, FAM3C, MYO1A, PTMA, LY86, ECRG4, CCL5, BTG1, SLPI, TUBB, CALD1, GNA11, RGS4, B2M, NDFIP2, RAMP1, CST7, SOX9, KLF2, YBX3, CLEC3B, SPC24, SI, NAP1L1, EMP3, PTGER2, CD8A, APP, PLCB4, THBS1, MEF2C, FABP5, FABP4, MFGE8, CDKN3, ANPEP, RASGRP3, AIF1, COL4A2, C1QB, SSPN, IFITM3, ZFP36L2, FABP1, SORL1, COL17A1, FCER1G, JCHAIN, BIRC5, TMEM150C, CD63, CENPE, S100A1, VIL1, GPX1, MAD2L1, LAT, GPNMB, TCEA1, SDC4, CTSS, DUT, CASP6, DSC3, APOE, H2AZ1, SNRPE, SOD3, TMEM123, CTSD, CENPF, CD200, H2AZ2, KRT14, LGALS4, PEPD, ENPEP, ZNF70, RAMP2, BMPR2, SAT1, MISP, UBE2T, HMCES, TRAT1, ERH, CD83, CD3E, TPX2, NUF2, PDZK1, SOX18, ADGRL4, CD68, SPTBN1, CD3G, TNFSF13B, NR1H4, RALGPS2, RARRES2, CDC42BPA, FOS, ARL4A, S1PR1, HMGN2, ANXA5, LGALS3, PAX5, S100A10, TMEM107, FCRL1, BCL11A, CD40, HLA-DRA, C3, DNASE1L3, SH2D1A, MGP, SCARB2, CD79B, ID2, GM2A, PLA2G2D, ICOS, ALDOB, SRGN, PLS1, HNRNPLL, HNRNPD, FTL, CD93, XCL1, LYN, USP6NL, IRF8, RFC3, IRAG2, TYROBP, COXFA4L3, ASRGL1, DERL3, FOLR1, PPP1R1B, MND1, S100A11, KLRK1, DLGAP5, ZP3, TXNIP, CAV1, TIMD4, PLA2G7, TM4SF1, RPA3, NPC2, FYN, RND3, GNG11, CRYAB, FABP3, CALCRL, PDCD1LG2, TM4SF20, RPIA, PECAM1, ANXA13, MARCKS, C1QA, CKS1B, CKS2, KRT8, SKAP1, PLD3, FABP6, CTSC, IL18, LITAF, HPGD, CD3D, IL6ST, HMGB1, ACP5, COX7A2

Column: 41467_2022_31388_MOESM7_ESM.xlsx-10X_Liver-gene
Caption: tissue ranges from 1527 cells (subfornical organ) to 32,888 cells (liver), representing 0.69% and 1**4**  Supplementary Data 4
Genes (323): LECT2, CD81, MNDA, CD1D, ALDOB, LPAR6, LMAN1, MEF2C, SULT2A1, RALGPS2, SYK, FCER1G, NR4A2, IFNG, LY86, DNAJB1, PTPRC, CST3, CSF3R, UBE4A, SH2D1A, AHI1, TALDO1, ID3, C1R, HSPA5, NCF1, SEC11C, CD83, CD163, PPIB, SDCBP, RARA, RGS2, RNF149, HSD17B10, CIART, CD247, ZFP36L2, CD63, PLP2, ECM1, SLA2, CCL14, C4BPA, GZMM, PGAM5, EOMES, POLR2I, HBM, RDX, LGALS3BP, LGALS3, CD48, SRGN, MARCKS, PDGFD, TIMP1, HMOX1, TYROBP, DUSP2, IRF7, EZR, HCST, HLA-DRA, TIMP2, MS4A1, CCL16, SCIMP, DERL3, CTSD, PDIA4, ZNF70, RGS1, CD3E, CD3G, CFD, SPCS3, CD74, CYB5A, ECHS1, BCL2A1, IFI6, CTSS, XCL1, SDF2L1, TPT1, SP4, GPR183, XCR1, TPM4, SEC62, SWAP70, SMC6, JAK1, TNFRSF17, PLAC8, FCGRT, IL2RB, IRF8, PYCARD, C1QA, PTPRCAP, NCR1, EAF2, LTB, ANXA1, IFITM3, SLC40A1, THY1, GSTO1, TIMD4, SSR3, BATF3, S100A11, C1QC, RGN, APLF, CD52, CD244, STMN1, AQP3, NFIL3, SEPTIN7, CD79B, ZFP36, VTN, LYN, RPN1, CCL5, TENT5C, TMEM123, PCLAF, PLVAP, SGK1, SPCS1, CLEC4F, LITAF, ANPEP, APOE, CSF1R, TSPO, DCXR, H2AZ1, CXCR4, IFIT2, MS4A2, NAP1L1, UGCG, LAPTM5, CD79A, CPB2, NKG7, FGL2, MT1A, SDC3, GZMB, GNLY, BTG1, GAMT, DNASE1L3, NFKBIA, SOD1, AGXT, ARL6IP5, TCF4, KLRB1, CD8A, SSR4, GSTA2, ETS1, OSTC, GMFG, CTSZ, FDX1, DUT, BHMT, SEPTIN1, ACOT13, FABP1, TTR, MT2A, CD14, APOA2, SKAP1, LGMN, CALR, CD3D, CORO1A, PRF1, CST7, TSPAN13, SNX3, RIDA, CFP, MT-ND6, APOH, SELL, VIM, UQCC2, AHSP, ARPC5L, GRN, SORD, PHACTR1, VSIR, HMGB2, TUT7, CEBPB, ASS1, PLD4, EMP3, CXCR6, RAMP2, RAB7B, LGALS1, PSAP, SUCLG2, SCG5, TRAT1, ACSL4, RAC2, APOC3, ARHGAP18, CHCHD10, ALOX5AP, FKBP11, VASP, DDOST, RBP4, APOA1, FOLR1, TNFAIP3, RGCC, BCL11A, ANGPTL3, GPR31, SERPINB6, IFIT1, GPR37, ARG1, ZBTB32, SYNGR2, FSCN1, TXNIP, MZB1, PHYH, EGFL7, PRDX4, CD68, SERPINB1, MANF, KLRK1, TXN2, IL18R1, GATM, FOS, COTL1, ALAS2, C5AR1, TXNDC5, FCRLA, ASAH1, SEPTIN11, WBP2, CBLB, SPI1, APOC4, FGB, HERPUD1, CD2, GNMT, ADGRE1, CAPG, BST2, ATP5IF1, FGG, PDIA6, SLC25A39, CD19, HLA-DOB, S100A4, LYZ, LCK, TST, CD96, AIF1, NR4A1, MDH2, GNG2, C1QB, CCL3L1, RTN4, GZMK, SNCG, ITM2B, BTG2, GPR174, CTSW, TXK, BTF3L4, CTSB, ARHGDIB, COXFA4L3, BOLA3, PRDX2, KLF2, VSIG4, HBB, FBP1, ALB, CRELD2, MT-ND4, ADGRG1, DUSP1, PVRIG, PRXL2A, POU2AF1, JCHAIN, CD69, KLRF1, TNFSF9, DRAP1

Column: 41467_2022_31388_MOESM7_ESM.xlsx-10X_OccipitalLobe-gene
Caption: tissue ranges from 1527 cells (subfornical organ) to 32,888 cells (liver), representing 0.69% and 1**4**  Supplementary Data 4
Genes (298): CNTNAP4, ADAMTSL3, CREB5, EPS8, THSD4, DAPK1, HECW1, HERC6, DCC, BNC2, ZBTB20, SLC7A11, TNS3, INPP5D, UACA, SPOCK3, MAMDC2, PLXDC2, ST18, TNR, CACNG3, TACR1, CACNA2D1, PID1, GAB1, ARHGAP15, DLC1, GABRB1, SHROOM4, TXNIP, USP24, ZNF423, DISC1, UGT8, ITGAV, PLA2R1, TTLL7, PDE1C, ATP10B, TTYH2, VWC2, SLC47A1, NID1, TMEM132C, DCLK1, MAG, ANLN, ARRB1, DHRS3, DOCK10, ANO4, GRIK1, RHOBTB1, ST8SIA4, CDH18, TLN2, LRFN5, LHFPL3, LRCH1, FN1, PPIP5K2, SIK3, NOVA1, LDB2, CST3, KCNMA1, BCAN, ERBB4, EYA1, GRIA1, CTNNA3, CLCN5, C1QB, MBP, KCNIP1, DNER, BRINP3, APBB1IP, ROBO1, PDE7A, DOCK8, GRM1, SOX6, LZTFL1, PLD1, TMEM163, LRMDA, IDO1, SLC6A1, MKX, EPHA4, SERINC5, ARHGAP23, CHST9, CSF1R, SST, KIAA1217, ANTXR1, ZNF536, TF, PITPNC1, IGF2BP2, ELAVL2, GRIN3A, XYLT1, ADRA1A, CNTNAP2, AGMO, SLC38A2, ITGBL1, SEPTIN4, DAAM2, KCNK2, MLIP, GAB2, ARHGAP10, KCNC2, SGCD, PRDM6, GRIP1, PTCHD4, BCAS1, GABBR2, IL6ST, TSPAN7, SCARA5, TMEFF2, OPALIN, FKBP5, ARHGAP28, SPOCK1, RUNX1, PTPRC, ZFYVE16, ABTB3, ABR, KCND2, FRMD4B, FHOD3, SLC25A29, PDE3B, BLNK, P2RY12, SEMA5A, R3HDM1, EPHA3, SLC4A4, SLC6A20, B2M, PHLPP1, SNX22, CPXM2, CRACDL, ADGRB3, DLGAP1, MSI2, FGF1, CDH9, SLC16A9, RHOJ, CPED1, PDE7B, TBX15, JAM2, RNF128, EDA, EYA2, MEF2A, SLC16A12, KYNU, ARHGAP24, SRGAP1, CMBL, NELL1, PTPRO, FGD2, THSD7B, PRKAG2, IL10RB, SV2B, GABRA2, FYB1, MAML2, SH3GL2, KANK1, ARPP21, PPP2R2B, MOG, SPTLC3, RBMS3, CEMIP, SPON1, GALNTL6, ARAP2, PLEKHH1, WWTR1, HMCN1, SVIL, COLEC12, ADAMTS12, CADPS2, MCTP1, RYR2, DACH1, PCSK2, MAN1A1, RGS7, MMP16, USH2A, QKI, FGD4, BICC1, FYN, COL8A1, PLEKHA1, ZMAT4, TAGAP, CALCR, SKAP2, TMEM144, CCDC50, NELL2, SORBS2, CDC14A, C7, PCCA, BRINP1, PLLP, RELN, PLPPR1, CDH13, SLC4A7, CLIC4, PAM, SLC6A13, SELENOP, PDE1A, GABRB3, PDK3, ARHGAP12, ST6GALNAC5, GULP1, ATP1A2, TGFB2, GRK5, SCRG1, NXPH1, PTPRM, UBASH3B, CNKSR2, PDGFD, BCL11A, ARHGAP42, NECAB1, SH3D19, CALD1, AGAP1, ENPP1, CPNE4, ITGA9, GAD1, ANK1, VCAN, SATB2, PICK1, EPB41L2, RSPO2, NXN, RBMS1, GAD2, KCNAB1, SDK1, PDE5A, ITPR2, SLCO1A2, CTSD, PCDH15, INPP4B, CHST11, ELF1, ZNF385D, ANGPTL1, FNBP1, PRR5L, TGFBR2, KCNIP4, KHDRBS2, EVA1C, BMP6, ADAM12, CFLAR, TCF7L2, KCNA6, ID3, PTPRZ1, DOCK1, ENPP2, GHR

Column: 41467_2022_31388_MOESM7_ESM.xlsx-10X_ParietalLobe-gene
Caption: tissue ranges from 1527 cells (subfornical organ) to 32,888 cells (liver), representing 0.69% and 1**4**  Supplementary Data 4
Genes (295): PRR5L, GRIN3A, DOK6, RYR2, CADM1, GAB2, C1QTNF7, SLCO1A2, HCN1, CALCR, IL10RB, FOXN3, RUNX1, BNC2, NRXN3, SCRG1, CHST9, DISC1, INPP4B, NELL1, GAB1, SH3GL3, FYN, ABHD2, DGKG, FNBP1, SNX22, FRMD4A, BRINP1, CACNG3, GABRB1, EDA, ARHGAP23, CNTNAP2, ERBB4, NEBL, ABLIM1, TRPS1, KCNMA1, KANK1, PTPRJ, GAD2, EYA2, PAM, GRM8, CADPS2, HECW1, ACSBG1, MCTP1, CLCN5, RPE65, TSPAN7, DLGAP1, USP24, CTSD, CNTNAP4, PREX2, PDE1A, GRM3, SPTLC3, PAMR1, ZFYVE16, ARHGEF26, KCTD16, PLEKHA7, ITGA9, ADAMTS20, CACNA2D1, KYNU, CDC14A, LRFN5, RGMA, EPB41L2, CDH9, MPZL1, SGCD, GRAMD1C, R3HDM1, SHROOM4, RELN, PLPPR1, FGF14, PTPRZ1, SLC8A1, AHCYL2, PLEKHA1, GAD1, ZHX3, EPB41L3, HMCN1, ANK1, FRMPD4, ADGRB3, TMEM132D, BRINP3, ARHGAP24, MEF2A, NXPH1, SYNPR, ADAMTSL3, CST3, NEGR1, PCDH17, ZNRF3, ARHGAP15, UTRN, SVIL, SESN1, SRGAP1, ELAVL2, RBMS3, PTPRO, F5, MBP, ZMAT4, ST6GALNAC5, CSF1R, SLC38A2, DOCK1, NOVA1, EPHA4, GFAP, ITPR2, TNR, POLR3B, AGAP1, GPCPD1, PLCB4, TNS3, THSD7B, FOXO3, EFNA5, TLN2, PLD1, CNKSR2, PPP2R2B, UGT8, TTLL7, ATP13A4, LRCH1, BCAN, XYLT1, GLIS3, RAPGEF4, HDAC9, BMPR1B, PICK1, MSRA, TMEFF2, DOCK8, PDE7B, CTNNA3, SAT1, DLC1, SORBS2, CPNE4, GRIP1, PLXDC2, SLC14A1, ABR, PLCB1, SLC16A9, AFF1, APBB1IP, MMP16, FRMD4B, PRKCB, SMURF1, DOCK4, SLC35F1, P2RY12, SMAP2, ARRB1, ROBO2, TMSB10, NELL2, TCF7L2, CCDC50, PLA2R1, MSI2, ANLN, SPARCL1, AQP4, CDH18, OPALIN, B2M, TRHDE, BCAS1, RBMS1, ENPP2, ROBO1, ETNPPL, PDE3B, EBF1, TEAD1, SEMA5A, PLLP, FGF1, GULP1, NYAP2, MERTK, MED15, RGS7, SERINC5, PTCHD4, SLC1A3, TXNIP, GLI3, SLC47A1, RBFOX1, SPOCK3, SDK1, ZNF385D, CREB5, MAML2, SOX6, ARHGAP17, DOCK10, LDB2, PPIP5K2, DPP10, TMEM132C, ADAM12, RASSF8, EVA1C, UBASH3B, KCNAB1, ARPP21, PITPNC1, ATRNL1, GRIA1, CLIC4, ARHGEF28, NAV3, AGMO, ANKRD44, EYA1, KCNC2, RSPO2, SLC4A7, TTYH2, TMEM144, ZNF536, PLEKHH1, RFTN2, APOA1, KCNIP4, GRIK1, PDK3, PTPRM, MBNL1, CCDC148, SST, MOG, TMEM163, THSD4, FKBP5, SLC7A11, PCSK2, LRIG1, TRIO, PDE7A, FMN1, HAPLN2, ANO4, APOE, ABTB3, NFAT5, LHFPL3, ST18, KIAA1217, MAG, FHOD3, CHST11, PCDH15, ARAP2, SIK3, MCU, USH2A, VCAN, AGT, TF, KCNA6, NHSL1, JAM2, SLC1A2, SEPTIN4, OPHN1, GRID2, SELENOP, SATB2, IGFBP7, GABRA2, TPT1, SLC4A4

Column: 41467_2022_31388_MOESM7_ESM.xlsx-10X_PBMC-gene
Caption: tissue ranges from 1527 cells (subfornical organ) to 32,888 cells (liver), representing 0.69% and 1**4**  Supplementary Data 4
Genes (396): IL6ST, SPCS1, SLBP, CISH, TNFRSF13C, ZBTB32, CHD3, PRDX5, FTL, PPBP, RGS18, GABARAPL2, MFAP2, PARVB, CTSD, TFDP2, G0S2, SLC46A3, RDX, TMEM86B, AOAH, SMIM14, OGFRL1, THBS1, SLC25A24, CD3D, FGL2, RORA, CD8A, TRIM58, SOD1, ZAP70, JCHAIN, PITHD1, RUNX3, DAPP1, ITGAL, CD300C, CMAS, PARK7, IL6R, PDK1, CLU, LYZ, BLK, MGP, TNF, NFKBIZ, F2R, TSPAN13, ACTG1, MPC2, BLVRB, GP1BB, R3HDM4, EPB41, ITGA2B, CD40, EEIG1, RPS23, CD19, CYB561A3, PIK3R1, TUBB1, COX17, NAP1L1, MXI1, NDFIP2, C5AR1, FAM89A, S100A13, S100A9, RBX1, MKRN1, AQP3, DYRK2, ARL4C, CTSW, BCL11A, SNX3, PIK3AP1, STRADB, FOLR1, UBE2O, LEF1, NCOA4, LTB, FERMT3, CSF3R, PPP1CC, YBX3, BATF, CAMK4, TK1, CPPED1, TYMS, RPS16, CEBPB, EFHD2, MAN1C1, SYK, DAPL1, ARL8A, ANXA1, LAX1, SRGN, CKB, DMTN, RPS27A, TCF7, SMAD2, RAN, TMEM123, MS4A1, CD3E, MAF, COTL1, BIRC5, FCN1, MS4A2, CCDC50, RASA1, SYTL3, CD40LG, FLT3, INO80C, MCM6, TPM2, PSAP, GRN, NR4A2, HBM, CD4, UBE2C, GZMB, PDLIM1, NR4A1, MAP3K1, UBE2S, S100A4, S1PR1, P2RY14, ID3, PDIA6, SERPINB9, CD5, S100A8, SPI1, ST3GAL1, KLRK1, SIVA1, NKG7, RPS15, RPA3, TUBA4A, TYROBP, PYCARD, PLBD1, UBALD2, TCF4, HMGN2, TRAT1, ZFP36, SNCG, IGSF8, PRKCB, SMIM5, CFD, PYY, VIM, FRYL, SULF1, MCM3, POU2F2, SEC62, ITGB3, HBB, IRF8, SSR4, TNFAIP8, RPL3, PLVAP, TXNDC5, GATA3, HLA-DOB, STMN1, TUBB, PABPC1, SCIMP, PLD4, PLA2G7, FADS3, HLA-DRA, CCR9, TPX2, IER3, RPL4, NCK2, CALD1, ITM2B, TESC, PCNA, PTPN6, COXFA4L3, ZNF70, ENG, RPS2, BLNK, CD79A, AIF1, NCF4, SLC25A39, VPREB1, CRAT, CD74, RAB38, RGCC, APLF, RCAN3, PLP2, RALGPS2, TIMP1, PLEKHF2, LDHB, SERPINB6, ATP13A2, LGALSL, IFI30, GNG11, CMTM5, SAMHD1, PCLAF, MYL9, MCM5, SLFN14, CTSH, DERL3, STOM, RRBP1, PRXL2A, CD79B, NFKBIA, SLC11A2, GNLY, HCK, SPOCK2, GCNT4, CA2, EAF2, SMC2, RANBP1, F13A1, SWAP70, CENPF, ITGB1, CSRP1, ILK, CD3G, ALAS2, DUT, BTG2, ARG1, PHACTR1, REXO2, NSD3, CFP, PRDX2, PRF1, SEPTIN11, CTSB, FLI1, ECM1, SEPTIN6, RPS18, HMGB2, DUSP2, CSF2RB, MARCHF2, RILPL2, SMC6, CD247, LMNB1, HMGB1, PVRIG, ADGRG1, CST7, PDCD4, ITGAM, S1PR5, CD2, TPM1, SAMSN1, SYNGR2, TUBB4B, DUSP5, AHSP, TLE5, CTSC, PLEKHO1, MARCKS, CCL11, RSU1, HVCN1, HEMGN, RPL22, RPS3A, JAML, PRDX6, IFI6, CD8B, ATP5IF1, FOS, TALDO1, WFDC2, SGK1, CD83, TOP2A, SPINK4, HAGH, AHI1, CST3, SLA2, TENT5C, ATP5MC3, CX3CR1, CCL3L1, TMCC2, ID2, CCR7, TUBA1B, TPM4, GPR183, DNMT1, MCM7, IL2RB, PAX5, TIMP2, RHEX, TBX21, S100A12, BNIP3L, LCK, IFIT1, ABLIM1, LY86, PCED1B, LNPEP, MYL4, MEF2C, SCML4, SEC61B, CTSS, SLC4A4, PLEK, LGALS1, THY1, BCL2A1, SOD2, EBF1, TXNIP, RPL5, RAP1B, RAB22A, SMC4, SERPINB1, H2AZ1, ATF3, IL7R, EVL, SSR1, CD69, RNF10, GZMM, DNASE1L1, FCER1G, AVIL, CCL5, KDSR, TMOD1, POU2AF1, SLC40A1, FECH, CXCL2, IFITM3, CAPG, CXCL8, ZNF683, ITM2C, SPC24, SH2D1A, RPL23, TPI1, LAMP2, MZB1, PLAC8, CD14
